Source: Rummagene, which extracts columns of genes from supplementary tables. Genes are given as human symbols even where the study used another organism, and not in the table's order.

Genes (597): ABCC10, ABCD4, ABR, ACTL7B, ACTR1B, ACTR2, AGGF1, AGPAT4, AGPS, AGTRAP, AKR7A3, ALKBH8, AMH, AMZ2, ANAPC4, ANAPC5, ANKDD1A, ANKRD11, ANO8, ANXA11, AOPEP, APBB1IP, ARFGAP2, ARFGAP3, ARG2, ARIH1, ARL17B, ARPC4, ATG5, ATP11A, ATP11B, ATP2B4, ATP5F1D, ATP5IF1, ATP6V1H, ATR, ATXN3, AVPR1A, AVPR2, B2M, B9D2, BCL10, BCR, BCS1L, BLZF1, BMP7, BPNT2, C14orf132, C1orf52, C2CD2, C2orf68, C8orf82, CACNA1G, CACNA2D3, CALM1, CAMK1D, CAMK2G, CANT1, CAPZB, CASP1, CBR4, CBX4, CCDC32, CCDC47, CCDC69, CCDC80, CCDC85B, CCDC88C, CCR5, CCT5, CD164, CD47, CD99, CDC42SE1, CDC73, CDK16, CDK5R1, CEBPD, CFAP20, CHERP, CHST11, CIITA, CLCC1, CLEC11A, CLEC4D, CLMN, CNOT4, CNPY4, COA1, COA5, COIL, COLGALT1, COX19, CP, CPSF1, CRLS1, CSNK1G3, CTSD, CUTA, CXCR2, CXXC5, CYB5A, CYBB, CYP1A1, DAB2, DAPP1, DBI, DBR1, DBT, DCAF1, DCAF8, DDB2, DDR1, DDX51, DDX55, DDX60, DHFR, DHRS4, DHRS9, DICER1, DIP2A, DMAC2L, DMRTB1, DNAJC21, DOCK4, DPP7, DPP8, DPY19L4, DR1, DRC10, DRC7, DTD1, DUT, EBPL, EDC3, EIF3J, EML4, EMP1, EPG5, EPHB6, EPRS1, ERAP2, ERCC1, ERMARD, ERMP1, ERO1B, ERP27, ESS2, ETFB, ETNK1, FAM120AOS, FAM120C, FAM219A, FAM221A, FAM89B, FANCC, FANCD2, FAR1, FAS, FBXL19, FBXO41, FBXO9, FBXW2, FCGR2C, FCSK, FGFR1OP2, FHIP2A, FIGNL1, FNTB, FOXD1, FXN, FXYD5, G3BP2, GABARAPL1, GAK, GALNT6, GAS2L1, GEMIN7, GFM1, GHDC, GIMAP5, GK3, GLMP, GNAQ, GNB5, GNPTAB, GOLPH3L, GOPC, GPSM2, GRB2, GRK3, GRM1, GSE1, GSKIP, GSTK1, GSTZ1, GTF3C2, H3C2, HAUS2, HBP1, HEATR6, HEXIM1, HIBCH, HILPDA, HMGN3, HNMT, HOOK3, HPSE, HS3ST3B1, HSPA1L, HTRA2, HUS1, HYCC1, IDS, IFIT2, IFIT5, IFNAR2, IKZF1, IL16, IL1R2, IL1RAP, IL6R, ILK, INPP5F, INSIG2, INTS11, IRF4, ITGA6, JADE2, KAT5, KAT6B, KBTBD11, KBTBD4, KBTBD6, KCMF1, KCNJ15, KCTD15, KDM4C, KIAA2013, KLHL36, KLHL42, KLHL6, KPNA4, KRT33B, KSR1, KTN1, LDHB, LDLR, LGALS8, LGR4, LILRA2, LILRA3, LIPA, LMBR1, LMBR1L, LONP1, LPCAT4, LRP8, LRRC8C, LSM7, LTB4R, LTBP2, LTV1, LUC7L, LUC7L2, LYRM2, M6PR, MACROH2A1, MAML3, MAP2K6, MAP3K4, MAP4, MAP4K4, MAPKAP1, MAPKAPK2, MAU2, MBOAT1, MBP, MCEE, MDH2, MEAK7, MERTK, METTL17, MFSD12, MICAL2, MICOS10, MIDEAS, MINDY2, MLLT10, MOB1B, MRNIP, MRPL15, MRPL52, MRPL55, MRPS34, MRS2, MTHFR, MTO1, MYCL, MYH8, MYO18A, N4BP1, NAA25, NAA40, NAGK, NAPA, NDST2, NDUFB10, NDUFS1, NHSL2, NIPBL, NLRP1, NMRK1, NOBOX, NONO, NOP56, NR2C2, NSD1, NSD3, NSFL1C, NSUN5, NUFIP2, NUP210, NXF2, OGFOD1, OR5H1, ORAI1, OSBPL1A, OSBPL7, OSGEP, OSGEPL1, OTUD7B, P3H1, PALS1, PAPOLA, PARG, PASK, PBXIP1, PCDHGC3, PCNX1, PDLIM7, PDZD8, PEX16, PGLS, PGM2, PGP, PHF20, PID1, PIGC, PIGM, PIK3IP1, PIP4K2A, PIP5K1B, PKN1, PKP1, PLA2G12A, PLEKHA2, PLK1, PLOD1, PLXND1, PNKD, PNN, POLDIP3, POLR2K, PON2, PPAN, PPAT, PPFIA1, PPHLN1, PPM1F, PPM1H, PPP1R11, PPP1R12B, PPP2R5B, PPP2R5E, PRDX5, PRKACB, PRKCZ, PRR12, PRRC2A, PSD4, PSMC2, PSMD1, PSME3IP1, PSMF1, PTBP1, PTCD3, PTDSS2, PURA, PXN, QDPR, RAB27A, RAB28, RABL2B, RAP1GAP2, RAP1GDS1, RASAL2, RASGRP2, RASSF4, RBIS, RBM33, REEP1, RER1, RGR, RGS14, RICTOR, RIMKLB, RNF10, RNF170, RNMT, RO60, ROGDI, RPS6KA3, RPUSD1, RRAGB, RREB1, RTN3, RUNX2, SACM1L, SAPCD2, SASH1, SCARB1, SCLY, SCRIB, SDCCAG8, SEC14L1, SEH1L, SEMA4D, SENP5, SENP8, SERINC3, SERPINF2, SETD6, SFPQ, SFT2D2, SH3GLB1, SH3TC1, SH3YL1, SHCBP1, SHMT2, SIGIRR, SIGLEC9, SIK2, SIPA1L2, SIRPB2, SLC12A6, SLC19A1, SLC23A2, SLC25A37, SLC25A43, SLC26A11, SLC41A3, SLC49A4, SLC4A1AP, SLC6A6, SLCO3A1, SLTM, SLU7, SLX9, SMPD1, SNAPC4, SNU13, SNX1, SORBS2, SP2, SPG7, SPIN3, SPINT1, SREK1IP1, SRPK1, SRSF1, SRSF8, SRSF9, SSBP1, SSR1, ST8SIA4, STAMBPL1, STAT1, STAU1, STIMATE, STMP1, SULF2, SULT1A1, SULT1A2, SULT1A3, SYK, SYNCRIP, SYT11, TAF9B, TAPT1, TASOR, TBC1D4, TBCB, TBK1, TBX4, TCHP, TEP1, TGOLN2, THEM4, THNSL2, THRAP3, TIPRL, TJP2, TLR10, TLR5, TLX2, TM4SF19, TM7SF3, TMEM131L, TMEM167A, TMEM218, TMEM248, TMEM80, TMEM9, TNFRSF8, TNFSF13, TNK2, TNRC6A, TOB1, TOE1, TOM1, TOP1, TOR1B, TOR3A, TOX4, TPM1, TRABD, TRAM2, TRAPPC13, TRAPPC2, TRERF1, TRIM2, TRIM25, TRIM33, TRIM59, TRIM73, TRPS1, TSHZ3, TSPAN14, TSPAN4, TTC3, TTLL12, TTYH2, TYMP, U2AF1, U2AF2, UBALD2, UBAP2L, UBE2D3, UBE2G2, UBE2I, UBL4A, UBQLN1, UBTF, UBXN7, UNC119, USF2, UTP25, VAMP4, VAPB, VCL, VEZF1, VKORC1, VMA22, VNN2, VPS36, VRK2, WAPL, WASF2, WASHC5, WDFY4, WDR59, WDR91, WWOX, XRCC5, XRN1, YPEL5, YWHAE, ZBTB14, ZBTB39, ZC3HAV1, ZCCHC2, ZMYND8, ZNF17, ZNF207, ZNF23, ZNF302, ZNF34, ZNF362, ZNF512, ZNF530, ZNF589, ZNF763, ZNF792, ZNF81, ZNFX1, ZRANB2
Column: 1471-2172-13-33.nxml--Gene_symbol
Caption: RGS14 expression in LT treated monocytes showed a 6 fold increase in expression (Table **2**)  Predicted effects of LT on monocyte function.1RGS-14CXCR2HPSECCR5ILIR2

Paper: PMC3475123
